Source: Rummagene, which extracts columns of genes from supplementary tables. Genes are given as human symbols even where the study used another organism, and not in the table's order.

Genes (6): VIM, GAPDH, ACTA2, TXN, HSPD1, CDH1
Column: OMCL2017-4708516.nxml--Gene_symbol
Caption: levels were expressed as ratios to control. The sequences of primers are listed in **Table 1**  Primers used in real-time PCRHspd1HSPD1CDH1GAPDHGapdhACTA2Acta2VIMVim-TXN

Paper: PMC5478870
